Paper: PMC8787327
Gene lists read by software from the paper's tables and supplementary files (Rummagene). Names were converted to human gene symbols, whatever the organism studied; row order is not kept.

Column: Table3.XLSX-PPI_in_brown_module-The_PPI_among_key_genes_of_brown_module_in_String_database; Table3.XLSX-PPI_in_brown_module-Unnamed_1
Caption: Click here for additional data file
Genes (47): ALYREF, AURKB, BIRC5, CDC45, CDCA3, CDCA5, CDT1, CENPM, CHTF18, CKS1B, CKS2, DGUOK, DTYMK, GINS2, HMGB3, KIF22, LSM2, LSM4, MAGOH, MND1, NUDT1, NXT1, POLR2H, PPIH, PSMB3, PSMG3, RANBP1, RECQL4, RFC2, RFC4, RNASEH2A, RPA3, SAC3D1, SNRPB, SNRPC, SNRPD1, SNRPE, SNRPF, SNRPG, SPC24, TEDC1, TEDC2, TK1, TROAP, UBE2C, UBE2S, UBE2T
